Paper: PMC6584754
Source: Rummagene, which extracts columns of genes from supplementary tables. Genes are given as human symbols even where the study used another organism, and not in the table's order.

Column: Table_3.XLS-up_Patient_vs_Control-GeneSymbol
Caption: patients. These differentially expressed circRNAs between AF patients and healthy controls were listed in **Supplementary Table S3**  These differentially expressed circRNAs between atrial fibrillation patients and healthy controls  Click here for additional data file
Genes (358): ABCD3 ABHD17B ABHD2 ABL2 ACAP2 ACER3 ACTN4 ACTR10 ACTR6 ACVR2A AEBP2 AKT3 ALDH1A2 ANKAR ANKRD13C AP4S1 ARHGAP10 ARHGAP26 ARHGAP32 ARHGEF12 ARID1B ARID2 ATE1 ATG4C ATG5 ATP23 ATP6V0A1 ATP7A ATP8B1 ATP9A ATP9B ATPAF1 BANP BARD1 BRAF BRAP C2CD5 CAMLG CARNMT1 CATSPERT CCDC126 CCDC169 CCDC180 CCZ1B CD109 CD226 CDC14B CDK19 CDYL CLK1 CNOT1 COG2 COP1 CORO1C CRIM1 CRLF3 CRLS1 CRPPA CSRNP2 CTBP2 CTPS2 CUX1 DAP3 DCAF6 DDI2 DEPDC5 DGKE DLG1 DNAJC6 DOP1B DYRK1A EED EGLN3 ELP3 EMC2 ENGASE EPB41L5 ERBIN ESYT2 EXOSC1 FAM114A2 FAM120B FAM135A FAM169A FAM216A FANCL FARP2 FBXL17 FBXO9 FBXW4 FCHO2 FGGY FIP1L1 FKBP1A FNTA FOCAD FOXP1 FRYL FUNDC1 GABPB1 GAPVD1 GARNL3 GAS2 GCLM GOLGA4 GPATCH2 GPHRA GPR137B GRAMD4 GRIP1 GTF2IRD2 GTPBP10 H4C5 HAGH HAT1 HAUS1 HERC4 HIKESHI HIPK3 HMG20A HMGCS1 HOMER1 HP1BP3 HPS4 HSDL2 HUNK ICE2 IFT46 ILKAP IMMP1L ITCH KIF3B KLHL8 KRABD5 L3MBTL4 LATS1 LCOR LEPROTL1 LMO7 LPAR3 LRBA LRCH2 LRCH3 LRRC37B MAP2K4 MAP2K5 MAP3K1 MAP3K5 MARK4 MBOAT2 MBTD1 MCM2 MCU MED13L MEMO1 MFSD8 MIB1 MICU1 MIGA1 MINDY3 MIX23 MKLN1 MRPL47 MRPS35 MTCH2 MTCL1 MTRF1 MTX2 MYOCD N4BP2L2 NALCN NBAS NCOA1 NCOA2 NDRG3 NFAT5 NOL10 NOPCHAP1 NPAT NRIP1 NSD2 NSUN2 NUP42 OAT OMA1 OR51B5 ORC4 PAFAH1B2 PAN3 PAPSS1 PCMT1 PCNX1 PDE7B PDE8A PDK1 PDS5B PEX3 PHF20 PHF8 PHIP PHLPP2 PIAS2 PIK3CA PIP4K2A PITPNB PLEKHH2 PLPBP POLI PPA2 PPIL2 PPIL6 PPM1B PPP1R13B PPP4R1 PRDM2 PRELID2 PRKCE PRKG1 PSEN1 PSMB1 PSMD5 PSME3IP1 PTK2 PTP4A2 PTPN4 PTPRA RAB3IP RAD23B RAPGEF5 RASGRP1 RBM23 RBM33 REPS1 RERE RGPD4 RHEB RHOT1 RICTOR ROR1 RPE RRAS2 RRM2B RSF1 SAMD4A SCAF8 SCLT1 SDHC SENP1 SEPTIN10 SESTD1 SETD2 SETD3 SFMBT2 SGMS1 SHQ1 SIPA1L1 SIRT5 SLC16A10 SLC25A16 SLC25A26 SLC35D2 SLC45A4 SLC4A1AP SLF2 SLTM SMARCA2 SMARCC1 SNX14 SOS2 SOX13 SP100 SP140L SPATA6 SRBD1 SRRM1 SSH2 ST3GAL6 ST6GALNAC3 ST8SIA6 STAMBPL1 STK39 STX17 STX6 STXBP4 SUMF1 SUZ12 SWT1 TADA2A TANK TASP1 TCEA3 TDRD3 TFCP2 TFDP2 TMCC1 TMEM116 TMEM131L TMEM161B TMEM181 TMEM245 TMEM65 TRAPPC6B TRAPPC8 TSEN2 TSLIG1 TTBK2 TTC13 TTC19 TTC28 TYW1 UBA2 UBAP2 UBE2D2 UBE2F UBE3A UBE3D UBR1 UBR5 UBXN7 UCHL3 UGGT1 URI1 USP25 USP49 UXS1 VASH1 VIRMA VMP1 VN1R1 VPS35L VWA8 VXN WDR20 WDR41 WDR59 WDR7 WNK1 XPO1 XPO4 XRN2 YAF2 YY1AP1 ZCCHC4 ZCCHC7 ZDBF2 ZDHHC20 ZEB1 ZFPM2 ZNF236 ZNF253 ZNF268 ZNF277 ZNF292 ZNF521 ZNF730 ZNF732 ZNF823 ZNF85

Column: Table_3.XLS-down_Patient_vs_Control-GeneSymbol
Genes (178): ABLIM3 ACACA ACSL4 AGAP1 AGFG1 AKT3 ANKFY1 APBB2 APP ARF3 ATIC ATP13A1 ATP5F1A ATP5F1B BAIAP2L1 BLTP2 BRD10 CAPRIN1 CBFA2T2 CD74 CDC42 CDC42BPB CDK13 CEPT1 CHST15 CNNM3 CNOT9 CNTRL DCLK2 DDB1 DDX21 DHX33 DNAJC2 DNAJC3 DYNC2I1 EDEM2 EEF2 EFTUD2 EIF3I EIF3K EIF4A1 EIF4A2 ELP2 EPAS1 EPB41L2 ERCC6L2 FADS2 FAM120C FBLN1 FBN1 FLNA FLNB GGNBP2 GPAT4 HAPSTR1 HDAC3 HIPK3 HUWE1 IFI6 IGFBP5 JAK1 KAT7 KIF1B KLHDC2 KPNA3 LDHB LIG1 LMAN2L LONP2 LTBP4 MAP4 MARCHF6 MED13 MIS18BP1 MPP1 MRC2 MTNAP1 MTOR NAP1L1 NAV1 NCAPD2 NEK3 NEO1 NFX1 NRBP1 NUP153 OPA1 OSBPL6 P4HB PARP6 PARVA PATL1 PCGF1 PCMTD1 PDCD11 PDIA6 PDS5B PEX1 PHB2 PIK3CD PIK3R1 PKM PKP4 PLA2R1 PNPO POLR2A PPP6R3 PRDX3 PRDX6 PRKD3 PRMT5 PRRC2A QRICH1 R3HCC1L RABGAP1L RANBP1 RBM5 RIGI RNLS ROR2 RORA RPL19 RPLP0 RPN2 RPS2 RPS3 RPS6 S100A11 SAMHD1 SCAMP4 SCAP SDHC SECISBP2 SEPTIN11 SERPINE2 SF1 SIN3A SLC25A3 SLC39A10 SLC3A2 SLIT2 SND1 SPARC ST6GAL1 STAMBP STON1-GTF2A1L STT3A SYK TALDO1 TBC1D4 THEM4 TIMP3 TLK2 TLN1 TMED4 TMEM71 TNFRSF21 TPGS2 TPI1 TXNDC11 TYMS UBB UBE2J2 UGGT2 USP22 USP48 VLDLR VPS13C XPO1 XRCC5 YPEL5 ZBTB44 ZCCHC7 ZKSCAN2 ZMYM2 ZNF514 ZNF644 ZNF880
